Paper: PMC5573604
Gene lists read by software from the paper's tables and supplementary files (Rummagene). Names were converted to human gene symbols, whatever the organism studied; row order is not kept.

Column: v1.xml-Table_1-Gene
Genes (22): ATG5, ATP8B4, BANK1, BLK, CD247, CSK, DNASE1L3, IL12A, IL12RB1, IL12RB2, IRF4, IRF5, IRF7, IRF8, NOTCH4, PPARG, PTPN22, STAT4, TNFAIP3, TNFSF4, TNIP1, TYK2

Column: v1.xml-Table_4-Gene
Genes (6): COL1A2, FLI1, FOSL2, KLF5, NR4A1, WIF1

Column: v1.xml-Table_5-Target_genes
Genes (10): COL1A1, COL1A2, ITGB3, MMP1, PDGFRB, PLAU, PPARG, SMAD7, STAT6, TNFSF13B
